Source: Rummagene, which extracts columns of genes from supplementary tables. Genes are given as human symbols even where the study used another organism, and not in the table's order.

Genes (35): ABL1, BCL11B, BCR, CBFA2T2, CBFA2T3, CBFB, CEBPA, DEK, ELF5, ERG, EWSR1, FEV, FUS, GATA1, GLIS2, GLIS3, HNRNPH1, KAT6A, KMT2A, MECOM, MLLT10, MNX1, MRTFA, MYH11, NPM1, NUP214, NUP98, PICALM, PML, RARA, RARB, RBM15, RUNX1, RUNX1T1, UBTF
Column: 41588_2023_1640_MOESM5_ESM.xlsx-Extended_data_Fig_2_source_data-Supplemental_Fig_2b_Pearson_s_correlation; 41588_2023_1640_MOESM5_ESM.xlsx-Extended_data_Fig_2_source_data-q-values_from_Fisher_s_exact_test_two-sided_and_Benjamini-Hochberg_adjustment_1

Paper: PMC10864188 (part 3 of 3)
